Paper: PMC8905648 (part 1 of 2)
Source: Rummagene, which extracts columns of genes from supplementary tables. Genes are given as human symbols even where the study used another organism, and not in the table's order.

Column: Table_6.xlsx-HC_AS_MD_SD_SDR-T12-MD-Genes
Caption: Click here for additional data file
Genes (5): RPS26, TYROBP, PPP1R15A, TOB1, CDK6

Column: Table_6.xlsx-HC_AS_MD_SD_SDR-T12-SD-Genes
Caption: Click here for additional data file
Genes (8): FOS, CXCR4, FOSB, UTY, DUSP1, MT-ATP8, RPS4Y1, JUN

Column: Table_6.xlsx-HC_AS_MD_SD_SDR-DC6-SDR-Genes
Caption: Click here for additional data file
Genes (12): ATR, HLA-DQA2, SLC1A5, AMDHD2, TXNIP, HSPA8, HLA-C, RDH11, ACTR2, ACAA1, NDUFV1, BIN1

Column: Table_6.xlsx-LTNP_STNP-DC6-LTNP-Genes
Caption: Click here for additional data file
Genes (23): GTF2H5, CYP46A1, CD68, KMT2E, PCBP1, PPP2R2A, TOPBP1, TXNIP, WASHC4, NOTCH4, LYZ, PKM, PECAM1, SNAP23, ATR, CD48, JAK3, NDUFS2, SRP19, TSPO, BTG1, SLC1A5, RELT

Column: Table_6.xlsx-HC_AS_SM-NK6-HC-Genes
Caption: Click here for additional data file
Genes (9): KLRC3, ENPP4, ARPC1B, ICAM3, AP1B1, SRSF3, WHAMM, GFUS, MT-ATP8

Column: Table_6.xlsx-HC_AS_SM-NK6-SM-Genes
Caption: Click here for additional data file
Genes (17): MT1X, LAMP1, RAD23B, DDIT4, EIF6, RGS14, CAPN2, CHST12, LPCAT1, TYMP, BIRC6, SLC44A2, EIF1AX, MGAT1, NT5C, DUSP1, ALOX5AP

Column: Table_6.xlsx-HC_AS_SM-24-8-SM-Genes
Caption: Click here for additional data file
Genes (6): FOS, ZFP36L2, RPS26, PIM1, JUN, DUSP1

Column: Table_6.xlsx-HC_AS_MD_SD_SDR-24-8-SD-Genes
Caption: Click here for additional data file
Genes (6): MT-ATP8, RPS4Y1, ZFP36L2, FOS, UTY, DUSP1

Column: Table_6.xlsx-HC_AS_MD_SD_SDR-24-8-SDR-Genes
Caption: Click here for additional data file
Genes (5): BTG1, ZFP36L2, EEF2, STAT1, PIM1

Column: Table_6.xlsx-CM_NCM-T11-CM-Genes
Caption: Click here for additional data file
Genes (7): ZFP36L2, DUSP1, GSTP1, FOS, RPS2, PPP1R15A, MT-ND3

Column: Table_6.xlsx-HC_AS_SM-T10-SM-Genes
Caption: Click here for additional data file
Genes (5): ZFP36L2, MT2A, PIM1, FOS, DUSP1

Column: Table_5.xlsx-HC_AS_SM-T5-gene
Caption: . We further analyzed the differentially expressed genes (DEGs) in these cell subsets ( **Table S5**)  Click here for additional data file
Genes (73): RPS21, RESF1, PLEK, RPS20, RPL38, ADGRE5, FOS, PYHIN1, TNFAIP3, RPS27, HLA-DQA2, CXCR4, RPS2, PMAIP1, ATG2A, RPL36A, IFITM2, HERPUD1, H3-3B, BTG1, NDUFA3, RPS29, BTG3, HLA-DRB5, RPL22, JUN, KLRD1, TYROBP, CD6, XCL2, HSP90AA1, MCL1, FGFBP2, NR4A2, RHOB, LY6E, HLA-DQA1, H4C3, JUNB, NFKBIZ, MT-ND5, LGALS1, SAT1, IFNG, DDIT4, TSC22D3, MT-ND3, HLA-DRA, CD69, RPL26, KLRB1, EIF2S2, MT-ATP8, MT-ND6, RPL23A, RPL37A, ZFP36L2, DUSP1, JUND, GPR171, KLF2, RPL21, MZT2A, FCGR3A, SLC2A3, ZFP36, KLF6, DUSP2, RPS4Y1, RPS10, OSBPL8, IER2, DEK

Column: Table_5.xlsx-HC_AS_MD_SD_SDR-M7-gene
Caption: . We further analyzed the differentially expressed genes (DEGs) in these cell subsets ( **Table S5**)  Click here for additional data file
Genes (788): CAPN7, ATP5MG, OAT, WDR62, ARHGEF40, SLC25A5, BMAL1, COLGALT1, CRYBG3, CDK11A, TRMT1, CS, ARHGAP26, MT1E, CCNH, NAA15, LRRC58, SERTAD2, ZBTB16, GPR82, RSRP1, CDC37, ZC3H18, CTNNB1, SP4, PAN3, EEF1B2, CSNK1D, RAB29, PTPN18, SAMD1, SNRPF, AKAP8L, WDR53, NDUFA11, MARK3, PID1, TMX4, TAF1, COL6A3, SSNA1, SMARCC2, ZFP36L2, RPL32, STX4, FOSB, LUC7L, PDAP1, TSHZ3, SEMA4D, STEAP4, ARL4C, FCHO2, WSB1, NAA16, CD36, NUAK2, LCOR, PPFIBP2, DDIT4, JDP2, CYBA, VAMP2, TBL1X, EPS8, SLC25A36, CSNK1G3, PNPLA8, ANAPC15, ZC3H15, TAF15, RUNX3, ODR4, ROGDI, DNAJC4, MANBA, ATP6AP2, ARMC8, VTI1B, CDA, CNOT2, MEF2C, RAB14, TMEM154, NBPF15, IFI44L, ASGR1, ANKZF1, PTPN6, MTSS1, TUBA1C, IRAG2, CABIN1, NAMPT, FOS, EHD1, MT-ND4L, CCL3L1, TOX4, TNFSF10, TOP3A, EMILIN2, RPS27, TIMP2, CRK, ATP2B4, PPP1R12A, CHCHD10, SMC5, MARCKS, PCSK7, TGS1, KLHL24, DSTN, MIA2, PLAC8, MID1IP1, ZNF646, HIF1A, RUFY1, RELT, HNRNPA1, RAB4A, PNISR, MYADM, PSMD2, SLC25A37, CCDC25, ZNF800, LTB, PNP, ZC3H3, TBC1D22A, CDC40, S100A8, GIMAP7, GOLGA4, ACADVL, TUBA1A, CXCR2, RSBN1L, GPCPD1, CXCL2, ACO1, ATP6V0E1, TMF1, EPB41, CD163, PLOD1, DHX57, PFDN1, USP16, ANAPC11, CCDC137, JMJD1C, IFITM3, NCBP2AS2, SORL1, PSME4, TYMP, COXFA4, FOXO3, DAZAP2, CA5B, RRM2B, HMGB1, ABHD5, BLOC1S1, CLMN, CELF2, CMIP, C1orf162, WAC, IFT25, ZBTB22, MPRIP, NUDT14, FNIP1, UBL5, RNPEPL1, RNF167, ARHGEF11, JAK1, ARHGEF1, MAP3K4, SCP2, CEBPD, CLPTM1, HLA-DPA1, TMED2, DNAJC15, IMPA2, RBM25, ACTN4, COASY, LIMD2, FLOT2, HCAR2, CNIH4, UBE2G1, HIPK3, BTBD19, COX6A1, PYM1, HLA-DQB1, CTSC, CMC1, TOR1AIP2, RABGGTA, SEC16A, UBB, PIEZO1, TBC1D5, NSFL1C, RTF1, SNX18, JAGN1, SPATA2, IL6R, GLUL, SON, ZNF33A, LAMTOR3, KIAA0930, ILKAP, SWAP70, PPP1R18, PPP6C, RPS26, DEK, TNFAIP3, CASP4, C8orf82, COX19, TOPBP1, NDE1, RNMT, PRLR, TBCK, MSH3, PPP4R3A, RPL23A, SIRT7, GNG2, HCK, CD48, SEPTIN7, IQGAP2, HNRNPDL, LGALS1, PRPF19, IRAK3, AFTPH, SNAPC3, PSD4, SNN, NBPF26, MRPL11, CCDC107, PRRC2C, SLC7A7, ERCC6, GAPT, EHMT1, PFKFB4, CCT6A, CCDC57, IER2, KRT10, HECTD4, THBS1, NRM, SUCO, CFP, ACAP2, STAU1, MTHFS, NKAPD1, BMF, MSL3, CIB1, MARCHF5, ANKHD1, RPL3, PPBP, RBM26, MDM2, YWHAE, EMC3, PPP3CC, GNPTAB, FAM135A, PXK, IFNGR2, ATG14, DIPK2A, MKNK2, UBL4A, H3-3B, CPNE1, DPEP2, MORC3, RREB1, SMCHD1, RANGAP1, CDIPT, SF1, AZI2, CALHM6, NECAP2, TYK2, RPS4X, E2F3, NDUFV1, AHNAK, DYSF, HMGN1, RASGRP4, PEA15, SEM1, ASAH1, OLFM1, ARL1, PTMA, SRSF11, PEX6, KTN1, DENND4A, COX7A2L, ADGRE5, LRP1, RNF181, ITCH, FCAR, KDM5C, PHF20, DDX60L, KIAA0319L, PRR13, NIN, CUL5, ADAM19, GPBAR1, SIRT2, PKN2, RPS6KA3, STK4, DUSP6, ZCRB1, ERCC1, BTF3L4, PTRH1, SNRPC, VAMP5, CCDC59, SREK1, ISG20L2, TGIF1, HLA-DQA2, CYP27A1, COPS9, CDK5RAP2, DNAJB2, RNASE6, PDPR, LEPROT, ARPC5, ITGB1, NOSIP, PDXDC1, B3GNT2, HEBP2, HSPA5, XIAP, SELENOF, HLA-DPB1, AKIRIN2, UBE2D1, RPL26L1, PHACTR1, PSMG2, METRNL, CEP85L, RGCC, MGRN1, VDAC2, ABCA1, RPL10, CD74, ADAR, SMC3, RAD23B, ENGASE, ISG15, HP1BP3, EIF4A1, TRIM38, HDAC6, COQ7, SH3BP5, ELOC, IK, ABCC1, TMEM230, ATP2A2, PELI1, STX16, COA8, ITPK1, TMEM176B, IKZF5, NSA2, ZRANB2, NFIL3, TUFM, MCU, MED4, RPL17, ZNF518A, HMGN2, NDUFB4, CHD8, MFNG, UBE2E2, HLA-C, YPEL2, GSDMD, GATAD1, TMEM14C, TOP1, TBC1D9B, ZFAND2B, CD68, DECR1, IGF2R, SERTAD1, RFLNB, MYO9B, ASPSCR1, PRDX6, RPL5, ELOF1, ZMYM2, LSP1, RPL29, DENR, MSN, RAB8A, BOD1L1, MCOLN2, PTCH2, SPINT2, HNRNPU, RAC2, NUDT2, MAF1, MBP, NICOL1, FOLR3, JUN, PPP1R10, FEM1B, ZFYVE16, PIAS1, ALKBH5, PABPN1, SKI, DAPP1, SH3BP1, FAM111A, PLXDC2, MRPL17, POLR2A, RAB11A, TPK1, EIF2S3, TEN1, H1-10, EZH1, ARL4A, CREBBP, CMTM2, SERPINB9, JARID2, RBM3, KIF9, GADD45GIP1, MAU2, KIF13A, FPR1, GORASP1, RPL7L1, CHPT1, RNF144B, RC3H1, RAB11FIP1, URM1, DNAJA2, ELK3, SPEN, RNF114, PIGF, TAGLN2, LSM4, ARID3B, AKNA, ABCG1, ALDH1A1, SHTN1, ZC3H13, KIF1B, PSMD10, L3MBTL3, SELL, PTEN, ASL, MAN2B1, CCDC32, ATP5PD, LITAF, PITPNB, RIOK3, IL6ST, PIK3C2A, MNDA, RNF4, KDM7A, CLTC, COXFA4L3, WDR74, USP11, CCL3, SPAG7, XPC, NONO, LRPAP1, TRAPPC9, RPL15, IQGAP1, RPL4, IKZF1, CYRIB, DYNLT3, CPLANE1, CHD6, LY6E, KLHDC2, POLD2, NFKBIZ, YBX3, RLF, SMG6, CLU, SLC31A1, TAMALIN, MT2A, TMTC2, RAC1, VAMP7, CMTM6, DPF2, ANKRD11, EIF2S2, COG5, TOB1, UBE2D3, MEF2D, DDX17, RNASEK, GRK2, CHCHD2, CIAO2B, NINJ1, POP5, GPRASP1, LMF2, SH3GL1, TRA2B, CCL4, SPG7, MPP7, TMEM91, EIF3E, AMN1, PTPRN2, RPS29, DNPH1, ZNF281, ZNF787, SND1, VPS13C, CEP63, STK38, NLRP3, IL1B, CASP1, POLR2L, IL10RA, SLC30A7, USP36, SNAP29, TRAPPC6A, HLA-DQA1, SRPRA, STK11, COG1, USP15, NOTCH1, USP1, RETN, UBC, NXPE3, PLCG2, ATP5F1C, BANP, SEC61A1, RFX3, SLIRP, ABCF1, NUTM2D, CD300A, UBN2, SRM, ADIPOR1, APP, CXCL8, CXCL16, CCDC12, C1orf52, ZNF530, MYOF, DST, RPL9, CEP95, OSM, ADK, TET2, PRKAG2, EEF1A1, TMEM177, GADD45B, LRRK2, PSIP1, KMT2E, TMEM176A, TSN, ATP5PO, YBX1, FYRD1, TMEM179B, STK17B, SRSF4, PICK1, IARS2, NFKBIA, GTF2H5, CDC42EP3, UXT, CXXC1, RNF19A, BAK1, CDC50A, TXNIP, GNAQ, ARHGAP27, LRRC59, SECISBP2L, PTAR1, KCMF1, CCNL2, DOCK11, AGO1, CD4, EWSR1, RGS2, ING3, PBX2, MAGOH, FOXK1, TMEM150B, PRPS1, CRTAP, NBPF10, ATP6V0A1, AP1S2, NLRP12, ARFIP1, KLF4, RBM39, LSM14A, LILRB2, ARSA, PSME3IP1, TCOF1, CALCOCO2, HLA-DRA, TUBB4B, ARMCX3, TSC22D4, ATF4, AMD1, ZBTB43, POLR2F, HERC2, ATP2B1, SF3B6, PPARGC1B, TLE4, VMP1, XRN1, ZFHX3, CSF3R, ACIN1, SRSF7, JUNB, APRT, PSMA3, RPL26, PLXNB2, ATXN7L1, ZNG1E, UTP23, GTF3C6, NAAA, FHOD1, CCDC47, TBC1D8, NUCLEOLIN, YAF2, PAGR1, CNN2, PUF60, FNBP4, CLPP, RPL36A, CD52, PPIF, AURKAIP1, CAPZA2, TNFAIP2, MT-CO1, DNTTIP1, SNRPA, RNF125, NT5C, CRYZL1, MBOAT7, METTL13, HLA-DRB5, NUP88, CPVL, NOD2, SELPLG, TTPAL, APOBEC3A, PSMA4, STYX, GPD2, ZCWPW2, VCP, VSTM1, ADRM1, FBRS, FAM120A, LRP10, CPD, CD44, NDUFA6, TSPYL2, ARHGEF10L, PYCARD, GNAI3, YWHAQ, SRSF10, CTSD, AHR, PCNP, CGAS, VAV1, IRF5, MAP7D1, PSPC1, SARAF, STAC3, TNRC6B, RASSF1, NPM1, PPP1R2

Column: Table_5.xlsx-HC_AS_MD_SD_SDR-T12-gene
Caption: . We further analyzed the differentially expressed genes (DEGs) in these cell subsets ( **Table S5**)  Click here for additional data file
Genes (56): RPL23A, HLA-DQA2, CMC1, GIMAP7, FOSB, GNLY, CCL4, PRNP, SPON2, SSBP4, DDX3Y, UTY, PPP1R15A, FCGR3A, IL2RB, XCL1, RPL36A, RPS26, HLA-DQB1, ZFP36L2, IER2, TSC22D3, SELL, RPS4Y1, IFI44L, MRPL33, LAT2, GZMB, DUSP2, FCER1G, RPL38, PLAC8, USP9Y, FGFBP2, CXCR4, MT-ND6, TYROBP, DUSP1, TOB1, GCC2, IL7R, CDK6, HLA-DRB1, RESF1, MAP3K8, RPL26, PSIP1, GIMAP4, HLA-DRA, RPS20, GZMK, CD74, JUN, RPS10, MT-ATP8, FOS

Column: Table_5.xlsx-HC_AS_MD_SD_SDR-DC6-gene
Caption: . We further analyzed the differentially expressed genes (DEGs) in these cell subsets ( **Table S5**)  Click here for additional data file
Genes (289): ODF2L, RGL2, CRYM, MTCH2, ATF4, PRDX1, TNFSF13B, RASA4, ATXN7L3B, CSF2RB, PDCD6IP, LY6E, MGLL, RNF40, RPL27A, MAN1A2, BDP1, PPCS, COL26A1, MTIF3, RSRC2, ATG4D, CRELD2, SMARCC2, CHMP5, CD300A, CCDC28A, S100A8, IFITM3, ANKRD26, GHITM, WDFY2, TPM2, RNF220, GOLGA8B, GLUL, STXBP2, ANKRD10, PF4, TEP1, ANAPC16, NDUFA3, NOTCH2, ZNF331, SH3BP5, IL10RA, ZRANB2, SKIC3, LYZ, RGS19, RPL26, NRBF2, MX1, SRP9, UHRF2, AASDHPPT, BTK, AMDHD2, ATP13A2, RPL21, ZNF460, RBM47, ZNF444, GLRX5, NCBP1, STX18, ITPR1, H1-2, NFATC3, MT-ND3, SHTN1, SERBP1, MDM2, KIRREL3, RLIM, RPL37, THOC1, IL18BP, MZT2A, HLA-DQA2, AP3B1, IL18, SLC25A39, GMDS, ELP1, ATP5MC3, PNOC, RPS29, PIK3AP1, HDAC1, RFTN1, SHOC2, TCIRG1, HLA-C, IFIT2, BTG1, SRSF9, MRPS34, BIN1, CRLF3, S100A11, P3H2, RAB10, AGK, RPL22, RPL36A, ZYX, MED1, LAPTM5, COA1, POU2F2, LNPEP, TAF9, ZNF706, ISG15, RPL37A, GIGYF2, LAMTOR2, NPRL3, GINM1, COPS9, LYRM1, PRPF6, SEM1, PUM2, RPS28, TMEM53, ICAM3, IFI6, DENND4B, ETF1, MRPL43, RGS2, UBL7, HLA-B, DNAJA3, SAE1, RPL38, PPP1R14A, NR2C2, AIDA, IFI44, RALBP1, HNRNPM, RASSF2, CHAF1A, RBIS, SMC2, PIK3C3, CSNK1E, ZCCHC7, ZNF91, HLA-DQB1, RPS26, SPNS1, RUSC1, LTAP1, RPS2, GMPPA, NOP10, CD180, SETX, CRIM1, OGT, CLK4, UBE2N, TIA1, TXNIP, GRB2, SLC1A5, SIRAL2, ZBED11, ACTR2, IRF4, ARHGAP9, RPS21, GAS6, ZFP36, SMARCA5, TIMCC, KHDRBS1, SPRYD7, ZNF32, OSTC, GADD45B, SAMD9L, PRKCSH, MT-ATP8, NBPF10, GCA, USP39, SPCS3, CLCC1, RSL24D1, AP1M1, RPS4Y1, CRIP1, ZBTB44, STX12, PRR14L, GSPT1, RPL39, AZIN1, SMAD3, SLC38A10, ZFYVE26, S100A9, ARMH1, GAPT, AK6, DUSP23, HNRNPA3, CDC16, RPL36, CLEC4A, MTG1, MRPS18B, TTC39A, PLSCR1, MYO1F, SLC25A36, EPC2, WSB1, ITPR2, GOLGB1, CDK5RAP1, CDH23, NFKBIA, PEX11B, RNF167, TTC1, SRP54, ARGLU1, HSPA8, RPL35, GOLGA5, DNAJC3, PHF20L1, IFI44L, RPS10, LCNL1, ISG20, CAPZA1, DDX24, PRDX3, CELF1, SNRNP27, SDF4, BOD1L1, DENR, ATR, MRPS18A, GPS1, ELF1, ACAA1, CYB5D2, DOCK10, KDM5D, VCL, RDH11, DHTKD1, PFDN6, ARHGDIB, FEZ2, RPL23A, STAG1, LTB, C1orf174, TSPYL2, PSENEN, SMDT1, UBB, PTBP3, JUN, NDUFV1, KANSL1, DDIT4, NCF1, SNRPE, PPP1R15A, SP110, CD4, RPL41, POLDIP3, ZNF609, TOMM20, TMEM258, RPS20, RPS27

Column: Table_5.xlsx-LTNP_STNP-M5-gene
Caption: . We further analyzed the differentially expressed genes (DEGs) in these cell subsets ( **Table S5**)  Click here for additional data file
Genes (82): ITGA4, NPM1, VPS35, IFITM3, S100A9, PLEC, DPYD, PPT1, UBL5, LY6E, IL17RA, PILRA, SPG11, H1-10, AKNA, ARPC4, MT2A, ARLN, TUBGCP2, ACTN4, STK10, RAC1, MT1X, IKZF1, UBALD2, CD52, YBX1, CTSD, TNFAIP3, PRMT2, NFKBIA, FOLR3, CXCL8, NBPF10, G0S2, CD74, CYBA, MT-ND6, RETN, LRP1, PHC2, OGT, JUND, RBM8A, HNRNPA1, PLCB2, DUSP1, EZR, TNFSF10, IPMK, GIMAP7, DOCK8, POLE4, S100A12, NCOA4, H1-4, IER5, EEF2, CTDNEP1, AURKAIP1, NAMPT, CLTC, KLF6, AHNAK, H3-3B, GSK3B, AP1S2, IFITM2, COX6B1, IL1B, HADHA, TMX4, RPLP0, STX7, CYRIB, FTL, IFI30, ATP5F1E, LTBR, S100A8, PCM1, HLA-DRB5

Column: Table_5.xlsx-LTNP_STNP-DC6-gene
Caption: . We further analyzed the differentially expressed genes (DEGs) in these cell subsets ( **Table S5**)  Click here for additional data file
Genes (99): CCDC25, RPS4Y1, JUND, CYP46A1, MT-ATP8, PPP1R15A, PPA1, SH3BP5, HLA-DQA2, S100A8, WASHC4, NUMA1, CHST12, POLG2, SDHAF3, S100A4, UTY, NUP50, MRPS15, CYSTM1, RAD21, CD48, NBPF14, GNG5, NDUFS2, PECAM1, PCBP1, BTG1, ZNF652, PRRC2B, EIF4A1, CHD9, CCT6A, LGMN, CCDC50, IFITM3, PTPRCAP, CHFR, TXNIP, NUDT4, CRTC3, DYNC2I1, PHF20, HNRNPA2B1, EIF1AX, BICD1, KIF2A, ATP5MG, FMNL1, GAK, GTF2H5, RIPOR2, SRP9, S100A9, CD68, SLC25A39, CMC2, IRF4, TOPBP1, DOCK8, RELT, SNAP23, PKM, CBX4, SYF2, ATR, PPP4R3A, ADK, ORMDL2, PLEK, TSPO, LYZ, PHPT1, CEP120, HLA-DRB5, SRP19, SLC25A5, CHST11, OGT, PSMD6, ACTR2, SPCS3, USP46, MRPL55, WSB1, NOTCH4, UBE2D2, WDFY2, STRBP, KMT2E, CRIP1, JAK3, PPP2R2A, FLII, SLC1A5, KAT6A, SIGLEC6, FOS, PLEKHD1

Column: Table_5.xlsx-HC_AS_SM-24-8-gene
Caption: . We further analyzed the differentially expressed genes (DEGs) in these cell subsets ( **Table S5**)  Click here for additional data file
Genes (26): CD8A, RPL36A, AHNAK, RPS29, IER2, ID2, CD8B, MT-ATP8, PIM1, RPS4Y1, RPL22, JUN, RPS26, RPS2, RPL37A, ZFP36L2, RPL23A, RPS20, TSC22D3, JUNB, DUSP1, RPL26, FOS, H4C3, CTSW, RPS10

Column: Table_5.xlsx-HC_AS_SM-M3-gene
Caption: . We further analyzed the differentially expressed genes (DEGs) in these cell subsets ( **Table S5**)  Click here for additional data file
Genes (34): CDKN1A, RPS26, MAFB, COX6A1, RPL38, LY6E, RPL23A, PIM3, RPS20, IFITM3, MICOS10, RPL27A, H1-4, DUSP6, BLOC1S1, RPL37A, SNRPG, TIPARP, RPL36A, HLA-DQA1, RPL37, RPS4Y1, RPS28, RPS29, RPL26, RPS21, MT1X, HLA-DQB1, MT2A, NDUFA11, MT1E, RPL39, IFI44L, HLA-DRB5

Column: Table_5.xlsx-HC_AS_SM-M4-gene
Caption: . We further analyzed the differentially expressed genes (DEGs) in these cell subsets ( **Table S5**)  Click here for additional data file
Genes (38): RPL36A, G0S2, DDX21, FTH1, RPL39, IL1B, DUSP1, RPS27, RPS2, CDKN1A, HLA-DRB5, NDUFA11, NCF1, RETN, CXCL8, MT2A, RPS21, RPS10, HLA-DQB1, RPL38, HLA-DQA1, RPL37, ID2, COX6A1, RPL22, RPS4Y1, MICOS10, RPL26, ZFP36L1, TMEM176A, HLA-DRB1, NAMPT, MT1X, IFITM3, RPS26, RPS29, RPL37A, RPL23A

Column: Table_5.xlsx-HC_AS_SM-T10-gene
Caption: . We further analyzed the differentially expressed genes (DEGs) in these cell subsets ( **Table S5**)  Click here for additional data file
Genes (52): H4C3, RPS17, RPL38, YTHDC1, FOS, EML4, ZFP36L2, ATRX, CWC15, TSC22D3, CCR7, MZT2B, SON, IL7R, GOLGB1, CHORDC1, SEC62, RPS10, RPS20, XPO1, DUSP1, CD69, PYHIN1, IPCEF1, TNFRSF18, HLA-DRB1, MT2A, RPL22, NDUFA11, NOPCHAP1, RPL26, ZRANB2, RPL21, SLC25A24, DUSP2, GIMAP7, SEPTIN7, SMC5, HLA-DQB1, PPP1R10, RESF1, RPL36A, SNX1, HDAC2, PIM1, ANKRD12, LY6E, DDX21, RPS29, IFI16, TNFRSF4, SMC4
